Paper: PMC12005289
Source: Rummagene, which extracts columns of genes from supplementary tables. Genes are given as human symbols even where the study used another organism, and not in the table's order.

Column: mmc2.xlsx-Supplemental_Table_5-Concordant_Human-Female-OUDvsMouse-Female-Intox_NAc
Genes (1737): PPM1H RAB1B FAT3 REEP6 SETD7 JADE2 CDH19 BCS1L SMG5 YDJC ANKS3 COMMD4 ABHD17C ASCL1 SFT2D2 GPR137C MED13 SELENOO DPM3 SPATA2L PKIA SLC8A1 ZSWIM5 EFEMP2 TMEM80 ZSWIM8 AGFG2 ARFRP1 WDFY1 SPP1 SPPL2B NDUFS1 SEMA6C CEBPA USP13 KIF7 SCPEP1 REX1BD ALKBH8 SLC35B1 DNAJC11 PSMC6 TRIP6 XRCC3 SLC38A3 NISCH PAK4 MAEA RAB3IP BRMS1L SYNPO2 MEPCE OTUD1 SLC9A8 GUCY1A2 IPO11 SYT1 CPT1A SLC32A1 HAGHL UBE2B EEF2 DPH2 HIPK3 VSTM4 CDH22 NDUFS7 SNAPC4 CLASP2 FBXL5 CRMP1 SYAP1 WBP4 GCLC USP27X RTN2 PRXL2C ING5 GRAMD4 SELENOT STRIP1 SPEG LZTS2 PNMA3 ZBTB3 INO80E RPS6KB1 EPHB4 DCLRE1C DNAJC3 VPS29 MRPL32 NAIF1 EXOC7 RHBDD3 ENTPD3 HEXIM1 SOX21 SLC66A1 GPR108 RDH14 NRDE2 RAD9A SEC22C MATK FAIM CDH24 ARFGAP1 TMEM201 SNX13 EVI5 SLC12A5 SLC1A1 UPP2 CUL2 WDR73 DCP2 PTK7 EDN3 AKIRIN1 VPS33A USF2 PLCB3 INPP4A MINDY3 NT5DC2 NLRX1 CXXC1 EXOC5 FBXO46 SETMAR CCDC51 RAB10 OTUD6B POR TEP1 TRIR GORASP1 ARIH1 PCYT2 CDKL3 AGFG1 NBEAL2 EDEM3 FUS ANAPC2 ATAD3A ARMC7 PDZD8 LAMA5 MZF1 ARHGDIA COMMD5 FKBP8 KCNJ16 SHF PRRT3 NSG1 PCNP COQ10B TRMT61A SAMD12 PEX7 RTL8C LRRC14 WLS FPGS MRPL35 SLX4 NOTCH1 COL11A1 VIM RILPL2 GATD1 NCEH1 SREBF1 VWA5B2 DMAP1 LLGL1 MARCHF4 ARHGEF25 RNF150 ZDHHC2 IMMT SCAMP1 EVI5L AXIN1 PGPEP1 VPS51 RASA1 MRPL57 POU3F2 C2CD4C EPHB3 BAIAP3 PATZ1 SSH3 XPOT AMOTL2 ZBTB48 RAB3C DVL2 XRCC1 BRWD3 TYW3 CYP20A1 PURB CELSR3 CSTF2 CENPO NDEL1 NAB2 RIN1 TRAPPC10 HIRA CDC5L PRKCI PPP1R14B JMJD8 ATP13A1 RRAS RFXANK FGFR1 MME USP31 JAZF1 MACROD1 VMP1 CFAP119 RIMS2 RPS19BP1 CCDC61 FASN MRI1 TAF8 CACNA2D1 RALGPS2 TRAPPC11 LMTK3 PGM5 SELENOF RNF11 RNF4 CDK9 DTX4 TMEM185A ANKRD12 LRP3 TMEM267 AFDN NAT14 PEX11A JUND CYB5B RPRD1A LYSMD1 FBLN1 FKRP CDAN1 ZIC2 NUDT21 CUEDC1 FASTK ATP13A4 ATG16L2 XBP1 DNAH1 ARHGAP26 RPS15 LRP12 CACNB1 IRF2BP1 CHPF2 KPNA3 HECW2 DMTN ALKBH7 NHSL1 USP35 CLCN4 MRPS26 FAM117A LRRC4B USP15 NUMBL MTHFSD TUT1 TSPO RABGAP1L FZR1 LRP4 EDC4 LOXL3 DR1 SENP2 AHDC1 SLC38A7 POU3F1 TANK DMPK LPGAT1 CHFR DMWD IPO7 TUBB2A RRP1 ATP1B1 PLCG1 WEE1 SERINC3 BTBD2 IREB2 SEMA3G CPNE7 PPHLN1 BICRA HYCC2 TARBP2 MAN2C1 UBR5 BRD9 SKIC3 FBXO3 PIN1 TMEM74 KEAP1 MYO9A UBAP2 CNPY3 UBE2G1 ZC4H2 UNK FBRSL1 TOX4 TMEM203 MTMR7 SOX8 ACVR1 OXSM NTNG1 LTBP4 FAM181B PCDHGA3 SGF29 ASPSCR1 TPP2 ME1 FSCN1 BRINP1 NUCB1 ETFDH SLC39A10 RANBP3 DGCR2 ODF2 MBOAT2 POMT1 MIER2 ADCY6 NCLN OPA1 SACS IRAK1 YTHDF3 JAG2 MAPRE2 ARHGAP39 APOE TRAPPC12 FCSK UBALD1 TBCCD1 CCDC124 ZBTB45 TMEM222 VPS37C IL17RD GBE1 RMDN1 RBCK1 PFAS PRDM10 CD81 PODXL2 IMPA1 GPSM1 LONRF3 RASGEF1C NUP210 SHROOM3 MAP1S PBXIP1 ATG4B TAX1BP1 SCG3 AFG3L2 KMT5C SNTA1 LETM2 CYB5R3 TRIM2 B4GALNT4 KAT5 ECI1 GAS6 RMND5A EVC GDF11 ARMCX3 PIGZ UVRAG SLAIN2 ECHDC2 CLPP UBE4A RAB39B TWF1 GOLGA7B TMEM69 FAM43B DUS3L CIZ1 PDHB EXTL1 AGTPBP1 TMEM161A SIGMAR1 CSNK1G3 ADCY7 ABCF3 NYNRIN GRID1 NR2F6 ELMO1 PLXNB2 H2AX KNDC1 TNIK LRRTM1 MTSS2 ALDH16A1 TLCD4 CCN2 FIZ1 MVB12A HGS GPATCH11 IRS1 CCDC120 STK36 NDUFAF6 CD151 P3H3 TM7SF2 HECTD1 NR1H2 RAP1GDS1 NFIX NPRL3 USP45 DYNLT3 NUDT16L1 NDUFAF3 R3HCC1 GNPTG TACC3 NELFB TCEA2 OXCT1 CCDC28B CSDC2 SMIM13 NTSR2 SLC2A13 STOX2 ARHGEF12 BCL9L TIMM17A SHPRH POLR3H PI4KB ETV6 ZFYVE19 PITPNC1 MRPL16 HEY2 FIBP CROCC YJU2 IDI1 SHKBP1 PHKG2 KIF3A ANKIB1 USP33 FAM234A DDX39A SEL1L EEPD1 CHERP SRRT SCAI BOLA3 USP9X AURKAIP1 CLCN7 TFIP11 WDR4 PRR12 INSM1 TMEM39B SLX9 VPS13A ATP1A2 BAG1 SETDB1 PPP2CA AQR MXI1 GLYCTK ARAP1 DYNC1LI2 CLINT1 IRF2BPL RAB2A CRB2 OGFRL1 PNMA2 KLHDC4 NDUFV3 PHETA1 SAMTOR RABEP1 PPP6R1 NEMF BLTP3B HSPA13 RHOT2 BCAR3 SLC30A10 PIGN FRMD6 PPP1CC LRRC27 REXO1 VILL SYNPO TMUB1 GOLPH3 AGGF1 SOS2 B4GALT2 KHSRP STARD3 MPPE1 KPNA6 SSBP4 SCO2 TTBK2 BRAT1 FCHO2 NKAIN3 WDR5B POLR2J CAMK2N2 MAPK8IP3 NRBP2 WWOX CD34 SLC30A9 SLC19A1 RITA1 CPT1C MSRB3 TMEM132E NELFA RUSC2 DISP1 FBRS RCC1L TIMM13 ADAM23 AP1M1 LONRF1 DENND6B BCAR1 FZD3 MAFG HAUS2 TRIM28 INTS4 SELENOH TSC1 ANTKMT MACROH2A2 ABCC10 NBL1 KCTD15 HGH1 KDM8 TMOD2 MRPS35 DELE1 BCAN SLC25A22 THNSL1 GPR153 NPAS1 RAB11FIP4 RALGAPA1 GEMIN7 TMEM259 NOSIP RAMP1 KLHL22 TXLNG ADAM10 FEZF2 CERS1 DOK6 FRS3 ABCB7 DIDO1 EBF4 ATP13A5 INTS11 LMF2 CDC37L1 NTHL1 VANGL1 MMP17 FMN2 FAR1 TUBGCP2 SPACA6 WSCD1 CST3 CDH4 AXIN2 ZC3H12B GGT7 PIKFYVE EIF5 ARMC6 PAPOLA DLK2 TMF1 DRC4 RPP38 XK PUSL1 ALG3 FAM222A FKBP9 SLC7A2 PPP2R2B DCHS1 VPS37A CCDC127 HTR2C SNX10 ERCC2 TRIM8 MOGS SIL1 PTGES2 EHD2 HSD17B10 TRABD BTBD3 VSTM2L FOXC1 MAP2K2 EMC10 DCXR AGAP2 CDIP1 ATP11C NLK TRAPPC14 PRPF6 ZYG11B FBXO34 POLRMT AFAP1L2 ZBTB17 BAHCC1 TIMM50 DNAJB14 HDGFL2 TMEM121 PTOV1 SLC9A7 MCPH1 SEC22B PKN1 HPS1 SLC75A1 BOLA1 ECSIT ACP1 ITGA9 ASCC2 LEPROTL1 LMBRD2 PYGB AP5M1 ARHGEF10L GAS1 ALG1 CISD2 PDLIM7 BORCS6 RPP25L PRR5 DOT1L OLFM2 MBNL2 SC5D UBR3 WDR18 UBE2J2 TLR3 AP5S1 SIVA1 PXK OLFML2A TMEM106B AIFM3 ALPL GPR75 PPP1R35 SNX21 AUTS2 TOP3B NUS1 KDM2A PRELP BBS7 GALNS PPT1 TPGS1 KLHL11 DNM1L KLC4 PDE4D FOXJ2 NOC2L MMP15 LMNB2 SNAPC5 RPUSD3 THOC6 CHM PCNX4 UBE2I LYPD1 LRRC41 DALRD3 SYT5 CHAC1 EPHA6 SH3GLB2 RIC8A CAND2 RABEP2 GHDC WWP1 PPP1R26 KPNB1 WASL FAM193B DCPS GNB2 RAB35 STK4 COG2 PYGM SLC30A4 TMED5 DPP8 UBA6 GTPBP6 ZFYVE21 ESS2 FMNL3 PMVK MSI1 DPP7 TBC1D17 CACNA1H RRS1 TMED1 TPI1 ADGRB2 RNF149 WDFY3 NGRN SPIN1 TBC1D12 BACE1 SLC38A10 NSUN5 SOD2 BMPR2 MRS2 SPRY4 WDR55 TRIL APCDD1 TSSC4 PHKG1 ADCYAP1R1 RARG FPGT HEMK2 OLFM3 RXRA CORO1B HIRIP3 CASD1 TWNK PIH1D1 KLHL28 ZFTRAF1 NEIL1 CAMSAP3 NPDC1 AZIN1 CAMSAP2 TCF3 SASH1 MIB2 FHOD1 SMC6 YIPF2 OPN3 PLA2G6 MCRS1 CHST1 MAF1 NUBPL FBLL1 SLC1A4 ADRA2C CHDH TRMT2A ACBD5 WDR83 AGPS MAN2B2 UBTF SLC12A4 TCN2 ADSL PFKL CDK5R2 EME2 KLF16 UBA1 TRERF1 FNDC3B PLCD1 SOX1 ZGPAT COL9A3 PLXNB3 SGTB FAAP20 RPLP1 ALS2CL SUGP1 RASL10A ZUP1 SLC37A1 CEP89 PNKP SH3GLB1 MPST TMX3 EIF2S1 LRP1 ATF7IP SAMD14 ZDHHC16 WRAP73 PAQR3 PPP2R5C SLITRK4 MRPL52 TBKBP1 TELO2 CCDC106 FBXL14 ARMC1 ACTR2 POLM RAB22A GALNT11 FBXO44 SGSH XAF1 XPNPEP1 AGRN NAA15 CCDC88A WDR90 ANO8 DIS3L2 IRF3 ZBTB16 RHPN1 ACAP3 PPP2R3C UPRT PTPRC ATG9B GPBP1 NOP53 PTPN23 UBIAD1 ESAM GAA DEAF1 SHD SENP5 CEP85L PIBF1 RFNG NLGN3 MINPP1 MEX3B SLC27A1 ADAMTS10 PLD3 ZC3H14 SLC16A9 UBFD1 SGTA TCIRG1 FXN FLNA ATG12 PABPN1 HEYL PNPLA2 CHUK SALL1 ANKHD1 FDXR FBXW5 SDC3 PTRH1 CDHR1 PRRT4 CSPG4 CTSA IDH2 PNPLA6 ANKRD54 GMPPA COTL1 ZC2HC1A RARA TBC1D31 HOOK2 SESN3 INF2 NECAP2 UBE2Q2 LRRC61 SLC7A4 DCTD ZDHHC1 CACTIN MARVELD1 HCFC2 MAN2B1 AASS ZBTB38 UBTD1 ARHGAP4 TMTC1 COL6A1 PDZRN3 LAMB2 PITPNM1 METTL17 CIAPIN1 COL18A1 NPR2 RGMA PHLPP1 CINP POLR1G BRD1 KRABD3 PAXX MLC1 MAPK8 LSM10 SMAP1 DAG1 PLXNA3 MED16 CCDC137 CLIP2 RPS6KL1 LRRC57 CACNG4 SALL2 LRFN4 MOCS2 MTG1 CIAO3 TPST2 KCNJ4 PITPNM3 SUCLA2 BORCS8 OGFR OSBPL7 TTI2 ITPA NCOA2 PGM2L1 CD276 DGKH DLAT MYBBP1A RAMP2 KIF21B STAT5B MAPK8IP1 MGAT1 PLEKHJ1 ACACB KLF2 GLCCI1 BCL2L13 URB1 SLC22A17 CBARP QPCTL GMEB2 PDE6D CSNK2A1 LRRC45 CTXN1 DDIT3 RANBP9 PHF21B GNPTAB AP5Z1 MTCL2 ASPHD1 CNTROB SLC15A2 DHX36 LRFN1 STUB1 NFE2L1 LAMA3 PLEC FBXL19 PARP12 TLE1 HDAC6 ADGRF5 MRPL49 TUBG2 STXBP5L EWSR1 BCL7C SARDH COX18 SLC25A11 FARSA TRIM11 TNK2 NR1D2 ERCC1 VPS18 RNF114 SLC26A11 PDGFRB WDR6 NFYC CTBP2 ACSF2 ENKD1 ATP8B2 MCAT CNPY4 TMEM260 SCAF1 DNAAF5 QTGAL SLC24A2 DOK4 PMPCA MTMR14 KCTD3 PFKP RAI1 LYST POLG PCSK1 KLHL1 FAM3A FZD7 RPRML TOR2A GNS DCUN1D1 MYO10 SEMA4A IKZF5 UAP1 FOXG1 PIGX FIP1L1 ABTB1 APPL2 RNF166 SEC23A ZFP64 MEGF6 OTUD3 KNOP1 FBXO38 MPG ENTR1 NUMA1 COPE ZBTB46 HTRA1 HEATR5B PMPCB PPIL2 ACADS GCAT NYAP1 SART1 RTF2 HDAC5 WDR31 AAGAB GGA1 PKD1 SNAPC3 MARK3 LRRC4 HEXIM2 PEX14 CDC42BPA CSPG5 CCDC184 STK11 PLEKHA7 MTMR6 PHF20 MYOF INHBB C1QL1 G6PC3 ARRDC1 GRWD1 GPAM PPP1R12C D2HGDH SGSM1 RADIL CENPB JOSD2 RNF145 CHADL ABI1 MTA1 BASP1 NME6 TTLL7 ELMOD2 ENOX2 CC2D2A PAQR7 LONP1 FUZ ISLR2 UNC119 FSD1L MRPL41 SLC35E4 TMCO1 DHODH NR2F1 CHCHD5 SMARCC2 DVL1 GNAZ NFS1 YBEY PTH1R TENT4A MTUS2 CCAR1 SELENOM PPDPF PRMT6 PYCR2 TAOK1 BCAM TTC19 PSD3 IFRD1 WNT7A RNF126 CFAP36 U2AF2 TFAP4 RANBP2 ACP2 SHC2 OPLAH EMID1 NAPG OSBPL3 BRINP3 SLC7A10 BECN1 MAP3K11 ADRM1 TMEM135 SLC2A8 NRAS ABTB2 EXOSC4 SLC6A9 ATP6V0A2 MEGF9 AMDHD2 UGDH ISYNA1 APPL1 DGKE ITGB5 CPSF2 MAST1 AFF4 GCN1 TCHP LYPLA1 PCNA PTBP1 PNPLA8 PTPN9 GATD3 ECPAS MARCHF5 TSPOAP1 FAXC B3GALT6 SLC29A2 POU3F3 UBE2S MICAL1 PPP1R3F DHTKD1 MAP3K7 MAP7 YTHDC2 RGS12 TYK2 NXF1 SNAPIN LRP8 DIPK1B TOP1 UQCC3 INPPL1 PGAP3 HACL2 PSD2 GDAP1 SRC CASKIN1 SLC3A2 RAB11B GRINA TMEM115 EIF3G SLC12A9 NKAIN4 RWDD1 WDR7 DLG1 ANKRD13D HPCAL1 HIP1R RNF207 AKT1S1 SUFU PHF23 KLHDC8B PLD4 TRIM3 KIRREL3 TMEM108 ZFR2 ZSWIM3 FKTN ANKRD35 SRPK2 BTBD10 GFPT1 MED21 IFIH1 RNPEPL1 SOX2 DNAAF2 ARX AP5B1 TAF6L MANEAL CMYA5 RBL2 RNF40 HSPA4 RB1CC1 PPP1R37 TRPT1 MOSPD3 TPCN1 UBE2K ERGIC1 PACSIN3 VCPIP1 MEGF8 YJEFN3 STAT1 SLC7A14 ACBD6 TEPSIN SNX8 AHI1 TXNRD1 SLC39A14 PPOX RTN4R CORO1A CCDC157 ANK3 UBC METTL26 NCOA4 VRK3 DBN1 MYO5A BBS4 TAF2 POGLUT2 MYH14 MCC FADS2 ITCH CNTFR KMT5B SCP2 ATXN7L2 SCAND1 PLPPR2 SLC7A1 MOB3A KANK2 MVD RGS7BP POC5 CLBA1 PPM1B SH3GL2 GABARAPL2 C1GALT1 GPS1 RUVBL2 AP4M1 RHOT1 TSC2 RBM15B RNF215 TRIOBP KIFC3 TRIM46 ADGRB1 PAK3 TTC28 MYO1C TUBB4B ICAM5 TMEM109 PAPLN SMIM7 SP9 CHMP1A MEX3D UBE2V2 GPALPP1 MBD5 ARCN1 PCDHA5 PLCD3 AAK1 KCNQ4 METRN COMMD7 INPP5F VEGFB PRKAA2 SORCS2 ACSS1 CACNA2D2 SLC25A18 KCNIP4 CPT2 SPPL2A PRKAR1B CTU2 DOHH IFT140 SLC9A6 CACNA1G FGF2 CALY FLYWCH2 AKAP11 ANO10 PCSK1N DGKI DRG2 ALKBH4 RAPGEF5 RPUSD1 XIAP CAPN10 NDUFAF4 FBXO10 PLPPR3 FCGRT DUSP22 PELP1 LGALS3BP MYORG TSLIG3C PSKH1 MITF CREM OGFOD3 PRR7 FAM91A1 CBX7 TNRC18 POLR2E ARFGEF2 ZFYVE9 EGFR RASAL2 EGLN3 COQ10A CASKIN2 PAFAH2 DLX1 GABRB2 ARHGEF40 ATP13A3 SRSF12 CEP131 TMPPE RAC3 SHOC2 GPLD1 CELF5 HNRNPM DUSP4 RAD18 NCKAP5L FSD1 MMUT ZSCAN18 KRI1 MUS81 TMEM33 SEMA6B LTBP3 ID4 REPS2 CERT1 RASSF3 MIB1 TIRAP USP32 ARHGEF1 PLEKHH3 SORBS3 PARS2 LZTS1 TOM1 ALDH5A1 CSNK1A1 INPP5K CCSER2 ZNRD2 PARG SLC25A46 TMEM141 SNAP25 IFFO1 MAP2K7 CLVS1 CACHD1 EGR4 SPAG9 MBD6 DNAJA1 VAC14 GPAA1 NAGK CACNB2 PSMB5 COL16A1 NCAM2 MNT EGFL7 LRRTM2 DPY19L4 CLMP SYS1 CLIC5 NIPA1 ZCWPW1 FASTKD5 TJP1 MIA2 SERP1 NOTCH3 SIRT6 DUSP19 FAAP100 FAM110B RRM2B ZDHHC17 NAT9 CTDP1 UBXN6 SOX12 SATB1 SEMA3E HGSNAT DTNBP1 WTIP XYLT2 COBLL1 RNF112 UBE3A SOX4 LRRC24 GCC2 FBXW9 MTG2 LIMS2 MED12 PIK3CD AMN1 DOK5 B4GALT7 ZKSCAN2 ALG9 KLHL25 ZFP3 GPRIN3 ILF3 TIMM44 NAPB GPC1 PIAS4 OLIG1 FZD8 CYP2U1 SLC15A3 POMGNT2 LSM7 FLCN COQ8A WWP2 C1QL2 TSPAN4 AKAP6 SCAMP2 CCDC85B SSBP2 TRIM37 DPYSL3 KRIT1 ASL PWWP3A ZDHHC8 ADAM9 THSD1 UBE3C HOOK3 MZT1 MRPS34 DENND5B NSD3 MRPL43 PDS5A USE1 DNAJB12 JUP NT5C STK32C CRIP2 BRAF GTPBP3 PPP1R3G API5 NSFL1C UFM1 RBM4B LIMS1 ENGASE BRD3 TENT5A TBC1D10B RAB40C METTL25B SIRT7 FKBP10 TMED8 AMER3 MLST8 NCOA5 ELP6 SAMM50 PLEKHG5 ZFAND5 PGAP6 DTX1 HSPA4L FANCC TNS3 HAPLN1 OBSL1 MLLT1 MAN1A2 ARSA TRAPPC8 CDKL2 DOP1A NDUFA11 LNPK DEDD2 CENPT GIGYF1 FKBP5 SNRNP70 PDCD7 TOGARAM1 NDUFB7 SCRN2 FLI1 CFAP410 SCN2B GEMIN5 PDGFB RCAN2 SMG6 CHPF UFSP2 CLEC14A GAL3ST3 ARHGEF7 GLS AXL BRPF1 PDGFRA CFAP46 CYB561A3 SPECC1L TOP2B UCKL1 TSEN2 TAFA5 CDC14A ZFP91 SHARPIN TADA3 SLC33A2 TMEM240 GMFB CKB CCDC25 EPHB2 ADI1 TBC1D22A RABAC1 POLB DTYMK AJM1 PPP6R3 E4F1 DLG2 NR2F2 TPMT CCDC88B MCRIP2 CAVIN1 ARPC3 ICMT ANKRD13C SFSWAP RTL6 NOL6 MBD3 FRRS1L MBLAC1 ZC3H18 YTHDF1 FAM171A2 MICU3 BEGAIN PTPN2 CYB561D2 PPP2R2D PTPN4 GPR158 WDR37 RYR1 SLC44A2

Column: mmc2.xlsx-Supplemental_Table_5-Concordant_Human-Female-OUDvsMouse-Female-Withdrawal_NAc
Genes (1244): LGI1 TRAPPC11 SYNCRIP ZDHHC16 SECISBP2L INPP5E PHKG2 NYAP1 RELL2 FHOD1 COG2 MYO9A TCEA2 INHBB EVI5L PCSK1N SIRT7 KDM6A BBS4 ST8SIA3 DPYSL3 TARBP2 IVNS1ABP MBNL2 NCF2 LRRC57 CPNE7 SRC LPL UBR3 GGA1 GPR153 LDAH TAC1 PCP4L1 PLK2 RNF208 SEMA6C MBD3 ANKRD13D SGSH PIGN DOP1A CAP1 UBE2J2 UBTD2 NFX1 PDYN SLC44A2 SNTB2 CYP2U1 GPR137C PRPF6 ADIPOR1 GABRA4 IFFO1 OPA1 ROCK2 SHD YIF1B SPOPL FAT3 MIB1 FBXO44 PFAS CFAP119 CNST NEMF CCDC88A TRIM37 DGKE FBXL5 DNAH1 NDUFS7 EIF4E3 GRINA EDEM3 GABPA ACO2 KLC4 SAMD8 ALDH16A1 DOK6 VPS54 IRF3 GUCY1B1 TMEM240 C1QL2 DDIT3 ZBTB45 GPBP1 SLC19A1 TOMM40 DGKQ CTU2 BRAP NKAIN4 GLS GRIA2 WDR44 VPS13A PRELP MBNL1 CD320 TOP2B ZFYVE21 SH3GLB1 SOX2 RBM4B CACNB4 ATAD3A BLTP3B TUBG2 CACNB2 ARHGAP4 GGT7 TRPC1 RNF145 MARK3 SLC29A2 PDGFRA TUBB4B MXI1 NR2F1 MINPP1 SNAPC4 AGFG1 HAGHL LMNB2 MTPAP ALKBH7 MAPK1 CD151 PNMA2 PNPLA2 SREBF1 EFEMP2 PDZD8 APPL2 CCNG2 PGP DCAF6 VPS37A CDIP1 ACHE COL16A1 VWA5B2 DALRD3 TCIRG1 ILF3 YKT6 SAMTOR ATG12 PPIL2 TBC1D19 SLC27A1 PCYT2 FKBP5 DEF8 HYCC2 TMEM132E AXIN2 ZDHHC24 SACS ITCH UHRF2 SYNPR TAB1 PHKG1 MAN1A2 ATG16L2 TMED5 NBEAL2 SLC25A39 NANOS1 GPRIN3 CDHR1 HECTD1 TAFA5 PIKFYVE RHBDD3 AKAP5 PDE4D TRABD SMG5 TXNRD2 CGGBP1 KAT5 WSCD1 PCNX4 KLF10 LRFN1 ACBD6 GDF11 KCNJ2 GOLGA3 VCL PGAP6 SART1 EPHA7 KIT MRPL43 GRWD1 XPOT R3HCC1 ALS2CL SGF29 WDR83 ZSWIM8 MACROD1 OPLAH GPSM1 ULK2 FZR1 TRIM3 NECAP2 CAPN10 ARHGEF4 RGL1 PDE7B FBXW5 ARHGEF10L BMPR1A ZUP1 AKAP11 BIRC6 PRKAR1B ATP1A2 MTPN ASCC3 TAF6L ARHGEF9 CUEDC1 NELFB MEIS2 PDCD7 HDGFL2 TBKBP1 PTBP1 PERP ANK3 RHOT1 ACACB RARB NUCB1 PAXX MAPRE2 SUSD6 DCLK3 EML5 FBXO34 CCDC61 EEF2 SNTA1 FIZ1 TLR3 MRPL32 PDK2 RNF207 STRIP1 CD81 RASGRP1 ARPP21 DGCR2 APPL1 GAS6 B3GALT6 STK25 TSC22D1 CCDC137 ZSWIM3 FAM234A GUSB USP31 KLHDC8B PEX1 BAD CEBPZ SLC33A2 NPDC1 MOB3A THAP12 CHD1 IRS1 ABI1 CNTFR ANKS3 GOLGA4 DELE1 PPOX SLC9A8 FBXW9 PAPOLG GAA NLN SCAF1 NFYB CHPF2 SLC12A9 TUBB2A HPS1 MEX3D LIN7A REEP6 BRD9 SPECC1L JAK2 PYGB SCO2 IL17D CEP85 SYT6 GPR37L1 AP1M1 G6PC3 NCOA2 NDUFA11 BAG4 CLIP4 SLMAP ARFGAP1 CHMP6 SMAD4 CCNG1 CTBP1 MYO10 PPP1CB TMEM260 NUBPL SLC29A4 LRRC14 CSNK2A1 CALN1 USP45 YOD1 PLPPR3 CBARP NFE2L1 TXLNG SLC32A1 VMP1 MAP2K2 ARMC6 LLGL1 CLVS1 RTF2 MTDH LRBA PNPLA6 LBH ASPNAT COMMD5 SARDH GPR108 MRPS26 NAT9 TCF3 ATP2B1 HPCAL1 PUSL1 RABAC1 PPP1R12C HCFC2 EME2 SRRT RFX5 NIM1K GPAA1 REX1BD CSRNP1 SPIN1 LRP12 ITSN2 TRAPPC14 TMEM39B POMT1 TNKS2 POU3F2 SLC35E4 USP15 SCG3 RAP1B HNRNPC RNF103 NRXN2 BMPR2 RBSN BAZ1A FMR1 KRABD3 NDUFAF4 ARPP19 BASP1 PELI1 CCAR1 HACE1 NISCH POLM FBXO10 BCAM PAQR9 FAM193B MOB2 CHCHD5 MRI1 DEDD2 SERPING1 NRBP1 UNK PAG1 CHD2 UBE2G1 B4GALT7 MVB12A TNFAIP3 DBNDD1 BBS7 PIP5K1A SUGP1 FZD8 DVL1 ATP13A2 MSI1 USP37 SIGMAR1 FKRP STAG2 NAIF1 ZBTB48 TLCD4 TRMT2A PPP4R2 FZD1 BRWD3 CHPF LSM7 LRRTM2 MAN2C1 TMEM263 WDFY1 DNAJC11 GUCY1A2 UBC PPP1R26 ADAM23 C2CD4C SEC22C CC2D2A POMGNT2 LRRC24 RAB11FIP2 TSPAN4 PTH1R VILL PRKAB2 MCC ARSA XPNPEP1 JOSD2 TMEM68 PIN1 ADAMTS10 RRP1 AMDHD2 SEL1L CDK19 ENKD1 DYNC1LI2 CCNH SGTA ATP13A5 NCLN CRYBG3 PABPN1 MIB2 ALCAM FSD1L ACD RBM27 HDAC5 ALDOC UBA6 CD47 ACAD9 HIF1A ASL DMAP1 OGFOD3 NKAIN2 BCL7C SLC4A10 TYK2 ITGB5 BRAT1 RHPN1 MGAT1 RCAN1 POLR3H NECAB1 HGH1 RPS6KL1 FAM181B CHST11 FGF2 GRIA3 CACNA2D1 DMWD OTUD6B TRMT2B KCTD16 KCNJ16 CCDC88B PAPOLA BCL6 ING5 EPHA4 PURB TGFA LRRC8B KDM7A KIF21B ANKHD1 LIMK1 ANKS1B KLHL2 KCNQ4 ENGASE CORO1B ARHGAP22 RGMA UBR5 MEPCE ESS2 SPP1 UCKL1 FPGS JAG2 RTL8C UBE2S GCLC SLC1A4 DENND4A ACOX3 SNAPC3 DNAJC1 A2ML1 HEATR1 TTLL7 CST3 CCDC124 RPS6KB1 ABI2 KLF9 KMT5C SKIL MBD2 HIVEP2 RFXANK VIRMA KIRREL3 MROH1 CTSD TRAPPC8 SESTD1 RXRA DGKB ANKRD12 RPUSD3 RANBP3L TPGS1 ACTR2 PITPNM1 POLR2E ERLIN1 TAOK1 GCC2 ST8SIA6 LMBRD2 COP1 UBXN2B MPG TWSG1 MLC1 CHRNA4 ZSCAN18 NETO1 ARHGDIG LRRC32 P2RY1 FBXL3 FGF14 STXBP5L PRKCH BCAN NOSIP SLC25A20 MEX3B LMTK3 AK1 OSBPL7 RANBP3 CROCC TANK CCNT2 CYLD ZDHHC8 PDS5A ZBTB24 COQ10A PPP1R9A FILIP1 KLHL22 D2HGDH SELENOM CENPO WDR6 TCTA AQR SEMA6B RFNG PPP1CC RC3H2 MTMR7 PHC3 FRS3 LONP1 SYNGR3 ITGAV ARAP2 CDK9 RPTOR ARHGAP19 PAQR7 NUMB RAB39B LRRC47 MYOF ZDHHC17 LRRC8A CCSAP SIPA1 NSD3 PLEKHJ1 ATP6V0A2 ARHGEF1 BORCS6 METTL17 FAIM ACOT7 RASA1 PLD5 PCDH8 FADS2 TRIL KPNA2 USP12 GPR155 AKAP10 LIN7C PPP5C NGRN BRAF SLC4A7 CHM STRN3 GPS1 USP35 HAPLN1 CAP2 MAP4K5 ADSL PTPN13 SLK TMPPE CDC42SE2 UBA1 DENND6B APEH GIGYF1 POLR2L MOGS FANCC PSD3 PNKP SLC39A14 GULP1 TPST1 SNRNP70 CEP131 HEATR3 EMC3 EPHB2 RNF150 COQ10B CSPG5 SERTAD1 CLIP2 LAMB1 PCMTD1 ACBD5 TUBGCP2 LRRK2 CLEC2L PTPN4 RAPGEF2 TBC1D17 LMF2 PPIG PHF3 KDM8 NEIL1 CCNY PPP2R2A BTBD2 STK4 DNAJC3 PIGZ PLEKHH3 ARHGEF40 EXTL1 MTSS2 SGIP1 NDUFB7 BAIAP3 B4GALNT4 PLA2G6 NSUN5 NAMPT SLC38A3 SNW1 GTPBP6 GUCY1A1 CIAO2A NLGN3 CYB561A3 ABCF3 PTRH1 ZDHHC1 GHDC NUP210 ELMO1 ZDHHC6 HHIPL1 SCRN2 JMJD8 TMEM201 TOX4 CRACD AHCTF1 RANBP2 CEP170B THSD1 DHTKD1 YIPF2 PPP1R2 RARA TRIR ADCY7 SELENOI SPACA6 KIFC3 GRIP2 DPYSL4 SMARCC2 SMCHD1 SEC22B XYLT2 RITA1 TMEM168 ANTKMT TENT2 YPEL2 FIG4 RALGAPA1 VSTM4 ENTR1 RPP38 SAMD14 ZGPAT LRRC7 SHROOM3 ITGA9 OXCT1 PDE4B TPR SETDB1 ETV6 SKIC3 NT5C TMEM64 SLC30A4 SFT2D2 TRIOBP RUSC1 TACC3 SBF2 SNAPIN SLC26A2 CCDC28B AXL EPHB3 GRM5 GOLGA7B NTNG1 NOP53 CLIP1 TPP2 CCDC6 SDC3 ENO2 SLC16A9 GPR158 PLCB1 TMEM121 MITF CAND2 NELFCD NR2F2 COTL1 DBNL DTX1 TBC1D32 C1GALT1 ARHGEF12 CHADL STK11 ARCN1 ANKRD54 TANGO2 SPATS2 PARP12 RPL34 WDR73 AP5Z1 PSD2 UBL3 WAC MBD6 DDX21 SPINDOC IGHMBP2 IL17RD RPL5 RNF215 UBXN6 UTP18 HDAC6 RDH10 GPKOW CCDC127 EIF2S1 PLEKHA7 CFAP410 CHAC1 KEAP1 ZFR2 LOXL3 SNAPC5 QPCTL RRAGD SPOCK2 RPS15 CASKIN1 TMEM108 ARMC5 GPLD1 SELENOH DIPK1B CDH24 DNAJB4 SIL1 ASPSCR1 HIPK3 SLC7A1 SSBP2 KCTD12 NRAS TOPBP1 LEMD3 WWP2 UBFD1 PLXNB2 ZSWIM6 NCOA1 ARHGEF25 ATP13A4 FOXO1 NELFA REPS2 PRMT6 ST13 PGM5 KLHDC4 SHC2 ATG4D GNPTG FNIP1 GNAL PRR5 METRN ANKRD13A AGPS DNAJB14 HOMER1 ASCL1 LRRC75B PARG ALKBH8 SLC3A2 NME6 CAMK4 GRK6 HGS SCN2A AEBP2 FKBP9 PARD6A SPPL2A CDKL5 LTBP3 RAC3 CACNA2D3 DRC4 ADCY6 ARRDC1 SCP2 ROCK1 MAP1LC3A MAP4K2 WAPL HECW2 SDR39U1 SLC26A11 ATG4B YTHDF1 IGSF11 DNAJA1 SLC7A2 EPHA10 GPATCH11 DDX39A UBR2 EXOC6 PODXL2 PANX2 MAPK8IP2 EIF3G CNKSR2 SMURF2 TAF2 CSNK1A1 HEATR5B CIZ1 CRY1 AASS CCDC184 NPR2 MEGF6 GPR27 ERCC2 SLC39A10 FOCAD BBIP1 CDH20 NRBP2 XBP1 CYB561D2 RCAN2 FBLL1 DTX4 DGAT2 ZFTRAF1 SLC15A3 OSBPL8 ARMC1 KNDC1 MTG1 TMEM259 STMN3 LRRC61 OBSL1 LIMS1 ANAPC2 SPRY4 CREM FOXO3 SLC25A15 ATXN7L2 SELENOO PCGF3 APC2 ABL2 COMMD7 SCAND1 LCOR ENHO MAEA SAMD12 ATP11C CNTROB EXOC5 VAC14 LRRC4B ADAM9 PYGM JUND GATD3 AQP11 APBA2 KLC1 FAR1 ARHGAP21 CBX7 ELL2 USE1 LAMTOR3 ARHGEF7 PGPEP1 RAB11B MED13L STOX2 FAM171B PWWP3A LRRC45 MAP3K12 GPR137 TELO2 ETFDH YTHDC2 HOOK2 ACAP2 POGLUT2 WDR18 RIMS2 CAMK2G DOHH MIGA2 ACP2 FSD1 PPP1R35 TRPT1 UPRT MTA1 MED13 RALGPS2 FXN CNOT6L ZFAND5 XRCC3 GCDH FBXL14 C1QL1 TMEM106B RAB35 IDH2 LASP1 SC5D GFOD2 SNX21 ARX API5 STRN FUZ FAAP100 ATP13A1 INTS11 UQCC3 INIP CLINT1 B3GAT3 ABTB1 ARIH1 MEF2A MMP15 NDUFAF3 KCNAB1 PIAS4 MAPK8IP3 DR1 VEGFB ATP13A3 PTPN2 RPRD1A FCHO2 PPP1R3F RHBDL1 ARL6 CHN1 KCTD15 ADAM10 BCDIN3D SLC2A3 RAP1GDS1 FN1 TFAP4 CSDC2 JMJD1C CAMSAP2 MEGF8 PLCB3 GMFB SRSF10 PPP2R5C PACSIN3 FIP1L1 ZBTB16 GATD1 E4F1 CEND1 GPR83 DIAPH2 SAMD10 SV2C FOXP1 USP9X MRPL57 ADRM1 SCHIP1 COMMD4 TBC1D8 ELP6 SOX12 ATRX PMPCB PCDHA5 ALG3 TSEN54 PRKCI CNPY3 MRPS34 RIC8B RAPGEF5 TACC1 TOP3B RBMS1 EVC ALG10B NAGK CACNA1G CLPP CSNK1G3 LTN1 AURKAIP1 CYP20A1 SNX8 TOM1 LTBP4 RPE MCTP1 TMEM267 NKAIN3 RPS6KA3 AFF4 CCDC85A CHD5 CRMP1 FBRSL1 RAB3IP HTR2C KAT6A SLC25A18 FZD3 MTHFSD PIP4K2A CDKL3 GADD45B SALL1 AP5B1 KRIT1 AIFM3 LONRF1 ENPP4 JOSD1 DCUN1D1 STUB1 MTMR6 ARMC7 PPP1R16B UBE3C ITGA3 SHKBP1 MZT1 TMEM80 CASD1 WDR17 CDK17 PAPSS1 TMUB1 WWOX TSSC4 NSFL1C PMVK ECI1 SLC2A13 RNFT1 LSM10 IPPK AZIN1 EXOC7 GALNS DGKH ZFP36 FCSK ZBTB38 PRRT4 CAPRIN1 PLCD3 AFTPH ZFR ENTPD3 USP27X MYH14 CARHSP1 RRS1 DLG1 NUS1 LYST FNDC3B MFSD8 TMTC1 SNCA FOSL2 SFSWAP ANKRD13C WDR47 FRRS1L SORT1 NLK ARFRP1 INTS4 HOMER2 PTK2 APOE AKIRIN1 DPP7 LIN9 RMND5A DUS3L PARVA RIC8A HACL2 WASL ANO8 DGKI

Column: mmc2.xlsx-Supplemental_Table_5-Concordant_Human-Female-OUDvsMouse-Female-Abstinence_NAc
Genes (998): TGFBR1 PICALM MYOF RGS11 NDEL1 CHID1 MOCS2 EIF1AX DPY19L1 RAB10 SPP1 SIRT7 MMACHC PER3 FAN1 ERCC3 KLK6 C1QA ILF3 TPI1 CDK5RAP3 DENND6A ACBD3 RPE MAD2L1BP ERH UBXN4 NUS1 PCNX3 ATG101 RGS7BP PPM1H GPATCH4 TOR1B CC2D2A RWDD3 NEK7 ZXDC EDC4 SEPHS1 ASB3 C1QC ANKS6 PHF12 CDK8 ETFA CDH22 GRAMD4 GTPBP2 VPS4B OXCT1 ABI1 ARNT2 OTULIN PSMC6 PAN3 TNRC6C SDHAF3 CUL3 LDAH CLASRP PHF2 CYCS GRWD1 CCAR1 SMG9 MPP7 MARK3 PGM5 CAB39 GPX7 SGPP2 HSD11B1 TFPI MOV10 MAIP1 BAZ1A CALCRL ABCC10 SUGP2 RBMS2 TIMM9 LAMA5 DVL1 FKBP3 UCKL1 SIN3B IGHMBP2 SH3GLB2 NDUFV2 WDR90 RPL39 SFI1 PARVG DNAH1 DVL2 EME2 MRPL47 GALK1 PSKH1 COX5A DTX3L COX7A2 TBC1D19 ZBTB7B TRAPPC6B ADAM22 CAPN15 RPAP2 MRRF DYNLT3 NT5C GM2A GLUL SAFB2 SYNGR2 KEAP1 SLC27A1 OBSL1 CD276 RHPN1 MPC2 NQO1 MINPP1 ARHGEF17 PPM1D ELOC TUBGCP2 EML6 ZC3H18 CPT1C MRPL49 SUCLG1 NAAA PHLDB2 REXO1 PTOV1 B2M NDUFB3 ATP13A1 VAV1 UQCRB TUSC1 USP45 DDX39A UCHL5 SUSD6 FAM162A IGF1R UBE2D3 PELO RRAGC CNTLN ITGA9 QPCTL ZBTB46 MYO9B SFXN2 GPATCH8 HSPA4 GMFB CC2D1B ASNS SMIM13 PMM1 RAP1B COX8A SNAPC5 GATD1 IFNGR1 NAA15 RNF207 CRYZ AP5Z1 PHTF1 USP31 SETD6 MYL12B TMEM33 AKIRIN1 KCNIP4 EXTL2 HEMK1 SSH3 DCLK2 IMMP1L TMEM80 PFN2 VDAC2 TTC12 ANKS3 PPP1R12C RPL7L1 RREB1 ZUP1 SEC23A ZFP36L1 PSMA2 DRAP1 LRRN2 PSMD7 TMEM161B KPNA2 SYAP1 UBE2V2 ABHD10 MRPS31 RNF167 CPSF7 IDH3B MOCS1 IRAK1 SNAPC2 MLH1 ARPC3 VPS37A HDX IRAK1BP1 ZFP91 ZER1 CNNM4 PWWP3A HIC2 FBXL2 LRRC61 MFHAS1 RDH14 VPS35L FIBP FLNA CHKA SMS UBE2N POLM ELN UBE2K ZKSCAN2 HEXA PIGX TSG101 DOCK5 ZBED4 LIPT1 NPEPL1 ALG9 CNIH1 INPP5F ATP11C PLCG1 GBE1 RNF138 PCDHB11 DAP3 ARMC7 TOB1 MGST3 USP4 ANKRD13C DUS3L TRAF7 GABRG2 RRAGA PHAX WWP2 PSMB5 PABPN1 LSM1 MOB4 DGCR8 SHC2 CHCHD3 TMEM11 AMZ1 PDZD11 INTS1 AGBL5 PARG MRGBP DNAJA1 KMT5C MEGF6 ATXN2L ZZEF1 MIB2 ADAT1 CNEP1R1 STAG1 COX7B RSRP1 UBC TARBP2 DIDO1 GALNS GMEB2 GPR19 CDC42BPB ZDHHC1 LTBP4 ADAMTSL2 MIIP KXD1 CCNL2 ACTL6A CALM3 PPIB DCX DHX34 TAF8 ISG20L2 AAAS SFSWAP CNPY2 PTPN23 LGR5 TIMM44 TTI2 TACC2 CCM2 HEG1 NDUFB9 ACBD5 BAZ1B CIRBP DNAJC16 APOO PTBP1 MRPL40 NDRG3 POLD2 HDAC6 LYPLA1 PGAM1 BRD8 PIGC TIAL1 SERPINH1 DENND5B CDHR1 CXXC1 POMT1 RAB3D BAG1 CHCHD1 RADIL SYNE2 SC5D B3GLCT GON4L PPP1R3C GLRX3 CASP2 MAFG DENND6B AXIN2 ZMAT3 NEIL1 IFT172 ACOT2 MRPL39 CHPF2 BEGAIN POR C2CD4C PMPCB EIF1AD BLOC1S2 NDOR1 ATG12 HINT1 COL27A1 ARHGEF1 SETD7 DOCK6 VILL LRRC57 ATP8B2 SLC7A2 ZSWIM8 EIF4E UBE2G1 BRAT1 UBE2W PDP2 ATPAF1 MED21 ATP10A MDH1 RIT1 VEGFA P4HA1 API5 DCTD BLM NDUFS1 KDM7A DTX3 CCDC9B ATP5MJ WDR73 C1QB XBP1 NELFA NCKAP1 SNAP25 CCND3 MIER2 NDUFAF5 WIZ TLE2 ZFP28 YAF2 LARP1B TUG1 DALRD3 ARFGAP1 MED30 SMYD5 PRR14 RAD18 DOCK7 IDUA RAPGEF3 FBRSL1 AASS DUSP22 NDUFAF6 PEX12 PURG WDR37 MAN2C1 SLC2A5 ATP6V1H CCDC120 PCDHGB5 CHST12 DUSP3 CCDC191 MTA1 RIC8A NDUFA9 FIS1 TGFBRAP1 ASCC2 IMPA1 SOX5 FBXW2 CNTN3 CUL9 RFK UQCRH DTNBP1 RPAP1 DNAJC24 USP22 ARF6 DR1 RPS6KA2 RCAN1 SLC25A30 ERCC2 CDC42 RPP38 MROH7 ACTR2 ZBTB48 SRRM2 AHDC1 RNF25 RANBP3L GPC1 LRP12 MTMR7 LYSMD2 ENGASE NUMB ZDHHC16 GOLPH3 ATP6V1E1 CBX7 VDAC1 ELMOD3 HEXB FAM241B NCK1 REPIN1 GABPB2 STX7 PTPRN2 CSNK2A2 CADM2 STX16 NAIF1 MRPL50 GTF2B RPL15 ASTE1 VPS33A TANK RBBP8 ZBTB39 COX6A1 ATG2A YRDC COX4I1 SHC4 EMC2 ATF5 CELSR3 CDKL2 RPP14 NDFIP2 SMPD4 ANKZF1 ZBTB16 ZBTB1 ATP5PB IPO11 MCPH1 MTHFR CPSF4 PCYOX1L THBS3 AIFM1 THOC7 TAF1C FBXO34 RPL36AL XPO5 PLOD3 PEX7 ENTR1 COX18 PPP2CB CLK4 STAT3 HPS1 HSPA8 ADAMTS10 PPOX MDM4 PDP1 KRABD3 POU2F2 LDHB UVSSA CDC123 TOB2 UBE2I ACVR2B EDN3 HIGD1A FKBP1B LRRC14 EFL1 TIMMDC1 DCPS HS3ST2 TDP1 NDUFB8 GRID1 TYK2 MCOLN1 B4GALNT4 COP1 FCSK TSC1 TMEM135 TRMT1 SLC19A1 TTC19 TWF1 EIF3F LRRC45 MAP2K7 SUCLA2 NCF2 COA7 ANKRD16 CEP164 MTRES1 DDX49 SMPD2 SRSF12 DIPK1A DSE NUP210 ROBO2 ANAPC10 SLC22A5 ZCCHC3 FASTKD4 PACS1 DTWD1 SNRPD2 RPS6KL1 RNASEH2B USP24 PCDHGA6 FARSB PGK1 AASDH TNS2 PLXNB2 BOD1 FBXO8 PPA1 GCA DMWD GNPTG SELENOT KPNA1 AQR METTL25B AMER3 MANEA WEE1 ISLR2 ZFP36 TNFRSF1A HSPA9 ALPL CACYBP METAP1D PNMA2 RANBP10 NRN1 PRPF40B DNMBP MICU3 PUSL1 ARIH1 CFL1 TMEM230 RAB36 DLAT GMPPA TMEM214 ACYP1 SMIM3 CCNE1 ODF2 PAXIP1 TMEM126A REL DRC3 EHBP1 NAV3 PCIF1 PMF1 PXYLP1 BAHCC1 MATK RANBP9 VMAC RAC1 ATP13A5 CSF2RA CNOT10 CUL4A NLN DROSHA MED12 CHD1L ATXN7L2 NXF1 INTS6L DLD TSPOAP1 TSC2 E4F1 AMOTL1 PKM MED25 LYSMD1 AHNAK MICAL1 TTBK2 NSUN5 TRMT11 DLEU7 ATF4 GNS KMT2B SKP2 ANAPC5 MARCHF5 GNAZ NFS1 TGFBI UBA3 LTO1 PRRT4 N4BP1 STK38 ANKRD39 SLC9A8 ELMO1 RHOBTB1 SRRM1 IDH3A NCEH1 HDAC7 PEX10 COL6A2 BICRAL NCOA3 LCP1 FPGT ATG16L2 ETAA1 LIMS1 MBD6 VIM RPUSD3 MYO7A NUMBL MRPL35 CAPRIN1 TMX3 KMT5B TICAM1 DNTTIP2 RAB34 JAG2 STRBP SLC16A6 P3H1 CD53 EMC4 CCT3 HAT1 SIAH2 D2HGDH MTG1 GCFC2 RHOC SEMA3E SLC25A25 TMEM70 HCLS1 ZGPAT COX6C F3 MCM7 NDUFAF1 PPIL2 DEGS1 SEMA3A NAPB PAXX USP19 TUB ISOC1 SNED1 GMDS SOX12 ZSCAN18 SV2C PLEKHH2 MSL2 INSR TMEM63C CALY NDUFAF4 GIT2 LAPTM5 LCP2 VMP1 SNAPC4 BZW1 MOSPD3 ADORA2B PHC1 TRMT2A UQCRFS1 AMN1 IFT122 NEK9 PRKD1 RPF1 PDHB GET3 BRMS1L MME SEMA4B COIL GIGYF1 SOAT1 RAPGEF4 MINDY4 HIF1AN PGAP2 RPS6KB2 CLK1 EIF2D NPY5R PSMA1 EPHA6 AGFG1 KATNB1 IFT88 RGP1 HDGF B3GAT1 SHKBP1 HOPX PARP9 CTSS ELOVL4 RECQL5 OSBPL9 IQCE MAPK8 PURB FBXW5 GLRX WDR5B MYO10 CAND2 GUCD1 NISCH PBDC1 ATP1B1 XPC DNAJC30 SOD2 SKP1 USP40 TTLL1 MYH7 IP6K1 SLA VPS16 ADGRB1 BUD31 IGSF11 FIBIN TMEM260 PRELID3B ETV6 BMP1 BCL6 CACNA1B DENND2A MMUT MCF2 SLC7A6 FANCG SPACA6 GOLGA2 NBEAL2 B3GALNT1 SLC2A8 RAP1GDS1 ABL1 ZFYVE9 VCAM1 AGRN PPP2CA PEX13 GFM1 MRPL30 CRIPT SERP1 SHOC2 GTPBP3 IZUMO4 DNAJA2 RNPEPL1 CCKBR PAN2 CCNH ZMYM3 KLHL28 CIZ1 SH3GL2 ETFDH HSPA13 SERPING1 BUD13 THSD1 RFC4 OLFM3 ASXL1 CIC PRCP FAM120C GHITM FBLN1 CFAP410 LMTK3 CDC14A NLK RCAN2 CENPT PGRMC2 SCN2B MAML3 MARS1 UPRT ING5 HNRNPC CHL1 TMEM176B ANKRD11 SFXN4 MAP2K2 WDR31 LMLN COL5A1 CLMP UFM1 GABARAPL2 AZIN1 ERGIC1 TPRA1 KRI1 GDE1 PEAK1 KLF10 IKZF1 CEP131 NFRKB VPS29 ELOVL5 NFATC2IP IMMT DNAJB11 EIF5A2 RXRA SETDB1 NNT ABCB7 UCHL3 ADAM15 MORN1 CTC1 UAP1 TMEM204 MZT1 CNNM2 KGD4 AP1G2 GPAA1 PLPP4 POLR1A SMNDC1 KLHL8 ELL PNKD NDUFA10 PLGRKT LSM6 PATZ1 COX11 CREM TARBP1 STAU2 DNAJC15 RNF115 SLC25A4 CLVS1 TMEM201 TTC1 PIBF1 SLC25A46 USP46 SLC30A9 RTF2 VPS53 UBXN11 KCNMB4 S100A13 FAM193B GRAMD1A METTL13 MRI1 DBNL COX6B1 STAT1 PRKAA2 RALGPS1 NRIP3 CEBPZOS FUZ P3H3 TRMT10B APCDD1 SNX10 UTP20 TUBA1C CFAP36 TFE3 SULT4A1 PNKP TRIM11 ME3 METTL15
